Source: Rummagene, which extracts columns of genes from supplementary tables. Genes are given as human symbols even where the study used another organism, and not in the table's order.

Genes (19): CLDN3 PGR FOXA1 KRT17 GRB7 IL6 KRT5 CLDN4 CDH1 SNAI2 CENPF CDH2 ESR1 ERBB2 ZEB1 FOXC1 ACTB ZEB2 CLDN7
Column: CAS-108-1210-s002.docx-0-ZEB1
Caption: Primary culture of the breast cancer cells was carried out as previously described28 (Doc. **S1**)  Doc. S1. Supplementary materials and methods  Click here for additional data file

Paper: PMC5480077
